Gene lists read by software from the paper's tables and supplementary files (Rummagene). Names were converted to human gene symbols, whatever the organism studied; row order is not kept.

Genes (9): HK2 GSK3B JUN PTGS2 PPARG CASP8 ICAM1 HMOX1 CASP3
Column: ECAM2023-4502994.nxml--Symbols
Caption: included the top 8 with the highest degree value with the addition of HK2 (**Table 3**)  Information table of core target degreeJUNCASP3PPARGPTGS2GSK3BCASP8HMOX1ICAM1HK2

Paper: PMC10723923
